Paper: PMC12370696
Source: Rummagene, which extracts columns of genes from supplementary tables. Genes are given as human symbols even where the study used another organism, and not in the table's order.

Column: falgy-06-1618964.nxml-Table_3-Gene
Genes (5): MT-ND5, MT-CO1, MT-CO2, MT-ND3, MT-CYB
